Paper: PMC3189926
Source: Rummagene, which extracts columns of genes from supplementary tables. Genes are given as human symbols even where the study used another organism, and not in the table's order.

Column: pone.0026027.s017.doc-0-symbol
Caption: probability of mutation for ith SNP and was estimated by using Polyphen-2 (see Methods). **Table S1**  182 candidate genes in catabolism process with possible harmful variants. (DOC)  Click here for additional data file
Genes (181): TBC1D9, FUT2, EXOSC3, HSD17B4, ADA2, ABCG8, USP29, HERC5, LYSMD3, AMPD3, USP6, DLAT, PON1, G6PD, PTPRN2, EVA1A, CPT2, EPHX2, LONP1, ABCC1, MANBA, SUPT20H, PLB1, CYP2C8, CTBS, SCRIB, SCARF1, ALDH4A1, SMG6, FGD6, ECD, USP36, HYAL4, PSMD13, CPT1B, DPYD, SMPDL3B, MUTYH, PSMB4, FBXO2, DHDH, PRODH2, SYDE2, PLBD1, INSR, ALDH5A1, POP1, GFM2, ENPP3, NEDD4, KIF20B, AGL, SLC25A21, NOS1, ARSB, ATP8B1, OXA1L, SLX4, MLH1, LYSMD2, TNNT2, H6PD, ALDH7A1, USP8, LIPF, DAB2, SMPD1, USP34, PLBD2, OGG1, ATP8B3, TGM3, PSMD9, MDH1, XDH, ARSA, HECTD1, SMG7, ADAMTS9, USP37, UBA7, KIF1B, PGLYRP4, ACADVL, NUDT1, ARHGEF16, ENPP2, PGLYRP3, ARRB1, SARDH, TBC1D7, CDKN1B, POFUT3, PSMB5, GSAP, TRERF1, NOS2, MSH2, CNOT10, ACHE, TBC1D31, PLCG2, USP31, CYP2C9, PLCD1, DNAAF4, HK3, ACADL, APOBEC3F, PYGL, SCARB1, UBD, MAP3K1, FBXO5, APOBEC3G, TBC1D26, TBC1D4, GNAT2, NF1, PLA2G4C, SPG7, SQSTM1, SCP2, MGAM, BLM, MDN1, ACE, P2RX7, CHI3L2, TGFB1, USP24, WRN, CLPS, DUOX2, CYP39A1, AMACR, NSF, ACLY, LPIN1, ACOXL, PTPA, ACIN1, APOE, GNB3, CYP2B6, TBC1D1, RALGAPA2, DNASE1, APOA5, ATM, ASAP3, LYVE1, USP45, ATG9A, PXDN, APOB, NOS3, PLCE1, ZHX2, PLA2G4E, PLA2G7, CASR, CHD1L, SMAP1, DBH, MDH1B, ERCC4, TBC1D21, MAPT, GAA, DAGLB, GRIN2C, CHIA, OVGP1, USP4, LYZ, NR1I2, USPL1, LYSMD4, PLIN1, CHI3L1
